Gene lists read by software from the paper's tables and supplementary files (Rummagene). Names were converted to human gene symbols, whatever the organism studied; row order is not kept.

Genes (5): TEAD1, TEAD4, YAP1, TEAD3, TEAD2
Column: CB-004-D3CB00044C.nxml--Transgene
Caption: Empty VectorTEAD1TEAD2TEAD3TEAD4YAPGAL4UAS

Paper: PMC10619132
